Paper: PMC8360171
Source: Rummagene, which extracts columns of genes from supplementary tables. Genes are given as human symbols even where the study used another organism, and not in the table's order.

Column: CGE-100-156.nxml--Patient
Caption: Twenty‐four patients had 1**5**  Overview of patients with other IRDCNGB3JAG1ALMS1BBS1CLN3CHMMFN2TTLL5CABP4CACNA1FCEP290TULP1OPA1ABCC6COL11A1
Genes (12): IMPDH1, RHO, PRPF8, PRPF31, TULP1, RPGR, CA4, CRB1, PDCD2, RP1, RP9, RP2
